Paper: PMC10884584
Source: Rummagene, which extracts columns of genes from supplementary tables. Genes are given as human symbols even where the study used another organism, and not in the table's order.

Column: Vetworld-17-108.nxml-Table-1-Groups
Genes (6): BAG6, C6orf47, CLIC1, GPANK1, MSH5, PRB3
